Source: Rummagene, which extracts columns of genes from supplementary tables. Genes are given as human symbols even where the study used another organism, and not in the table's order.

Genes (180): A1CF, ABO, ADCY9, ADGRF5, ADM, ADRA1D, ADRA2B, AGAP3, AGGF1, ALDH1B1, AMPD3, AMT, ANAPC13, ANKRD50, ANKRD55, APEH, APOBR, ARHGAP27, ARHGEF26, ARID1B, ARID5B, ASIC1, ATF1, ATP10D, ATP2A1, ATXN2L, BDNF, BNIP2, BRSK2, BSN, C3orf62, CAAP1, CAMKV, CAMTA1, CARD11, CASZ1, CBLB, CCDC92, CD19, CEP63, CEP85L, CERS5, CIAO1, CLN3, CNGB3, CNRIP1, COL5A3, CORO7, COX14, CPNE3, CRIM1, DAG1, DDX1, DIP2B, DIP2C, DNAH10, DUSP2, DUSP8, EBF1, EBF3, ERRFI1, FAM186A, FASTK, FBLN7, FNIP1, FOXP1, GATA6, GLIS2, GNAS, GPD1, GTF2A2, HDAC7, HOMER2, IFT74, IHO1, IL27, INKA1, ITPRIPL1, KCNJ12, KCNJ2, KLF5, KLHDC8B, LARGE1, LARP4, LGR4, LIMA1, LIN7C, LPP, LRRC19, MACROD2, MDFIC, MEF2A, MOB2, MON1A, MST1R, NCAPH, NET1, NFATC1, NFATC2, NICN1, NOA1, NOS1, NOTCH1, NRXN3, NUPR1, OCA2, PALM2AKAP2, PAM16, PARD3, PARK7, PDGFB, PEPD, PER3, PIEZO1, PINX1, PLAA, PLEKHM1, PLN, PNO1, POLR2B, PPP3R1, PRKAR1B, PRKG1, PRMT2IP, PTPRD, PTPRJ, RABEP2, RAPGEF6, REST, RHOA, RNF123, RSPO3, SBF2, SGF29, SGMS1, SH2B1, SLBP, SLC12A2, SLC45A4, SLC4A2, SMARCD1, SNRNP200, SORBS2, SOX7, STARD7, STIM2, SULT1A2, SVIL, TACC3, TBC1D1, TBC1D28, TCEA2, TCTA, TEK, TLL1, TMEM127, TMEM129, TMEM17, TMEM266, TMPRSS12, TMT1A, TMTC2, TNFRSF9, TPCN2, TRAIP, TRIML1, TRIQK, TUBAL3, TUFM, UBA7, UBE2H, UNC5B, USP4, UTS2, VAMP3, VASN, ZC3H8, ZNF320, ZNF664, ZNF827
Column: pgen.1008110.s015.xls-Gene_prioritiation_1e-5-Unnamed_4
Caption: VVs at P < 5.0e-08 and P < 1.0e-05 are given in S8 and **S9**  Results of DEPICT analysis for SNPs with P < 1e-05.(XLS)  Click here for additional data file

Genes (178): A1CF, ABO, ADCY9, ADGRF5, ADM, ADRA1D, AGAP3, AGGF1, ALDH1B1, AMPD3, AMT, ANAPC13, ANKRD50, ANKRD55, APEH, APOBR, ARHGAP27, ARHGEF26, ARID1B, ARID5B, ASIC1, ATF1, ATP10D, ATP2A1, ATXN2L, BDNF, BNIP2, BRSK2, BSN, C3orf62, CAAP1, CAMKV, CAMTA1, CARD11, CASZ1, CBLB, CCDC92, CD19, CEP63, CEP85L, CERS5, CIAO1, CLN3, CNGB3, CNRIP1, COL5A3, CORO7-PAM16, COX14, CPNE3, CRIM1, DAG1, DDX1, DIP2B, DIP2C, DNAH10, DUSP2, DUSP8, EBF1, EBF3, ERRFI1, FAM186A, FASTK, FBLN7, FNIP1, FOXP1, GATA6, GLIS2, GNAS, GPD1, GTF2A2, HDAC7, HOMER2, IFT74, IHO1, IL27, INKA1, ITPRIPL1, KCNJ12, KCNJ2, KLF5, KLHDC8B, LARGE1, LARP4, LGR4, LIMA1, LIN7C, LPP, LRRC19, MACROD2, MDFIC, MEF2A, MOB2, MON1A, MST1R, NCAPH, NET1, NFATC1, NFATC2, NICN1, NOA1, NOS1, NOTCH1, NRXN3, NUPR1, OCA2, PAM16, PARD3, PARK7, PDGFB, PEPD, PER3, PIEZO1, PINX1, PLAA, PLEKHM1, PLN, PNO1, POLR2B, PPP3R1, PRKAR1B, PRKG1, PRMT2IP, PTPRD, PTPRJ, RABEP2, RAPGEF6, REST, RHOA, RNF123, RSPO3, SBF2, SGF29, SGMS1, SH2B1, SLBP, SLC12A2, SLC45A4, SLC4A2, SMARCD1, SNRNP200, SORBS2, SOX7, STARD7, STIM2, SULT1A2, SVIL, TACC3, TBC1D1, TBC1D28, TCEA2, TCTA, TEK, TLL1, TMEM127, TMEM129, TMEM17, TMEM266, TMPRSS12, TMT1A, TMTC2, TNFRSF9, TPCN2, TRAIP, TRIML1, TRIQK, TUBAL3, TUFM, UBA7, UBE2H, UNC5B, USP4, UTS2, VAMP3, VASN, ZC3H8, ZNF320, ZNF664, ZNF827
Column: pgen.1008110.s015.xls-Gene_prioritiation_1e-5-Unnamed_5
Caption: VVs at P < 5.0e-08 and P < 1.0e-05 are given in S8 and **S9**  Results of DEPICT analysis for SNPs with P < 1e-05.(XLS)  Click here for additional data file

Genes (36): ADM, AGGF1, AMPD3, APOBR, ATF1, ATP2A1, ATXN2L, CASZ1, CD19, CLN3, CNRIP1, DIP2B, EBF1, FAM186A, HDAC7, IL27, KCNJ2, LARP4, LIMA1, NFATC2, NUPR1, PIEZO1, PNO1, PPP3R1, PRKAR1B, RABEP2, SBF2, SGF29, SH2B1, SLC12A2, STIM2, SULT1A2, TCEA2, TMPRSS12, TMT1A, TUFM
Column: pgen.1008110.s014.xls-Gene_prioritiation_5e-8-Unnamed_4; pgen.1008110.s014.xls-Gene_prioritiation_5e-8-Unnamed_5
Caption: associated with VVs at P < 5.0e-08 and P < 1.0e-05 are given in **S8**  Results of DEPICT analysis for SNPs with P < 5e-08.(XLS)  Click here for additional data file

Genes (6): APRT, DNAAF10, PPP3R1, RNF166, TRIM38, ZFPM1
Column: pgen.1008110.s013.xls-Passed_SMR_but_not_HEIDI-Unnamed_7
Caption: same causal SNPs that affect the risk of VVs. The results are given in **S7 Table**  Results of SMR/HEIDI analysis.Searching for pleiotropic effects on VVs and gene expression.(XLS)  Click here for additional data file

Genes (13): APRT, ATP9A, DNAAF10, H4C8, PIEZO1, PLEK, PNO1, PPP3R1, RNF166, RPAP3, RPN1, TRIM38, ZFPM1
Column: pgen.1008110.s013.xls-Results_all-Unnamed_3

Paper: PMC6490943
